Gene lists read by software from the paper's tables and supplementary files (Rummagene). Names were converted to human gene symbols, whatever the organism studied; row order is not kept.

Genes (33): CUL3, FBXL14, FBXO11, FBXW7, HUWE1, MDM2, NEDD4L, OTUD1, OTUD7B, PRKN, RNF126, RNF152, RNF8, SMURF2, STUB1, TRAF2, TRAF4, TRAF6, TRIM21, TRIM44, UBE2T, USP1, USP13, USP15, USP20, USP22, USP28, USP36, USP7, USP8, USP9X, VHL, WWP1
Column: cancers-15-02385.nxml--E3_Ligase_DUB
Caption: and deubiquitination of these seven important signaling pathways in tumor metabolism are listed in **Table 1**  The ubiquitination and deubiquitination of important signaling pathways in tumor metabolismNEDD4LLung cancerSkp2Fbxw7HUWE1CUL4VHLFBXL14CHIPUSP13USP22USP28USP36TRAF2TRAF6RNF152TRIM21FBXW7RNF126OTUD7BUSP9XCUL3pVHLMDM2FBXO11ParkinUSP7USP8USP20TRIM44RNF8UBE2TUSP1PARK2SCF/Skp2OTUD1WWP1TRAF4USP15SMURF2

Paper: PMC10136670
